Paper: PMC3378872
Source: Rummagene, which extracts columns of genes from supplementary tables. Genes are given as human symbols even where the study used another organism, and not in the table's order.

Column: supp_gks031_nar-01517-m-2011-File013.xlsx-229_genes_up_in_MT1KO-Supplementary_Table_2A_Numbers_respresent_log2_values
Caption: Supplementary Data
Genes (172): PNMA3, H4C11, KRT19, ABCA3, TMEM94, SALL2, POTEE, F2R, CORO1A, TGM1, KPTN, AKT1S1, CHMP2A, DACT3, CTSH, CD36, DRAP1, LPIN3, ARID5B, BSCL2, CTSK, DDX60L, KRT33A, MVD, FKBP1B, MXD4, DNM1, PURB, SHFL, GPR158, ZBTB45, BNIP3L, ITPKA, TSPAN17, MARVELD1, KRT34, MXRA8, CTSB, BAX, ITGA7, CHRD, SPMIP6, CLEC11A, PRRT2, BMP7, MFGE8, JADE3, RDH5, PTGDS, ICAM2, EFHC1, DTX3, ECHDC2, ANKRD36, COL18A1, CCR10, ANKRD9, CT45A5, TXNIP, BAIAP3, WIPI1, MIMS2, PBXIP1, FLNB, GLDC, LOXL2, DNMBP, IFFO1, ATP9A, CCND2, HCLS1, TNFRSF14, TCF25, CREB5, NXT2, KRTAP3-1, ARLN, TMEM200A, ADSS1, SLC2A8, LOC728392, PLAG1, LMCD1, SCN4B, NETO2, NLGN2, PRKCQ, PLA2G7, ODAD4, VIM, SLC75A1, ATL3, GREB1L, CD24, RBM4B, KCNJ14, MAGEA10, GLTP, FLNA, GLIS1, NTN5, GSTA4, IL7, RFLNB, BRI3, ITIH4, ID2, ALKBH7, NAIF1, CDH15, CCDC136, ING4, PLEKHG4, NINJ2, PDK4, MICAL1, KRTAP2-4, TRIML2, SOHLH2, CIB2, ATP2A1, HEBP1, EID1, SDC3, IZUMO4, ANKRD6, KRT31, COX14, ABCC5, PEG10, NLRP1, PEX2, AGPAT5, STXBP6, SMIM29, ANG, XAGE1A, ENO2, RGS14, PBX4, ACADVL, CD68, POTEG, SHROOM3, THPO, FUZ, MEX3A, POTEB, MTMR9, QTRT1, PRR29, TEX14, RHOBTB2, PIAS3, ARG2, SPINK2, SLC35G5, RCAN2, PMM1, SNPH, TRIM50, MVP, TRIM74, TIMP2, PALLD, OS9, PAX6, BAMBI, PON3, FAR2, EPM2AIP1, FANCF

Column: supp_gks031_nar-01517-m-2011-File013.xlsx-135_genes_up_in_MT1KO_not_3b-Supplementary_Table_2B_Numbers_represent_log2_values
Caption: Supplementary Data
Genes (100): CHMP2A, H4C11, ID2, ODAD4, ARG2, ITIH4, GLDC, EFHC1, CD68, TNFRSF14, MXD4, CCND2, IZUMO4, NXT2, MAGEA10, PDK4, BAMBI, ANKRD6, CT45A5, SCN4B, TXNIP, BMP7, ATP9A, NTN5, ALKBH7, LPIN3, ATL3, MICAL1, GLIS1, CTSB, PEX2, DTX3, KRT31, ADSS1, FANCF, MTMR9, ABCA3, CCR10, KPTN, TRIM50, CIB2, TRIM74, IL7, PRR29, ACADVL, ANKRD36, SALL2, FAR2, PAX6, SHFL, ATP2A1, LMCD1, PMM1, FLNB, PTGDS, FUZ, ICAM2, KRT19, HEBP1, MARVELD1, BAIAP3, XAGE1A, KRT33A, CDH15, KRT34, SMIM29, ECHDC2, PEG10, PURB, STXBP6, SLC35G5, SOHLH2, CD36, ARLN, BRI3, NETO2, COX14, PLAG1, GSTA4, OS9, TGM1, NINJ2, POTEG, PON3, TEX14, MIMS2, EPM2AIP1, SPINK2, IFFO1, POTEB, QTRT1, KRTAP2-4, LOC728392, NLRP1, POTEE, PNMA3, RDH5, CREB5, CTSH, NAIF1
